Source: Rummagene, which extracts columns of genes from supplementary tables. Genes are given as human symbols even where the study used another organism, and not in the table's order.

Genes (38): ADIPOQ, ANXA8L1, CALB2, CGB5, CGB8, CIDEA, CILP, COMP, CT83, ELFN2, EPYC, FABP4, HAS1, HOMER3, HOXC10, HOXC12, HOXC13, HSPB2, IGFL1, IVL, KIF1A, KRT14, MAGEA10, MCEMP1, NKX2-1, NKX2-5, PCSK1N, PLIN4, PROK1, PRSS21, RETN, SFRP2, SFTPB, SLC22A31, TRARG1, UTF1, WNT7A, WNT7B
Column: 12672_2025_4247_MOESM3_ESM.xlsx-Sheet_1-gene_name

Paper: PMC12834889
